Paper: PMC3759132
Gene lists read by software from the paper's tables and supplementary files (Rummagene). Names were converted to human gene symbols, whatever the organism studied; row order is not kept.

Column: nutd201326a.nxml--In_near_gene
Caption: from the unconditional analysis for the association between the ‘SNP of interest' and BMI (**Table 4**)  Results for conditional analyses of the most significant SNP associated with BMI, WC and WHR, after adjustment for BMI, in Hispanic women before and after conditioning on the index SNP published in European descent populations or a proxy SNP thereofaFANCLETV5TFAP2BKCTD15DNM3- PIGCGRB14ADAMTS9LY86MSRA
Genes (8): ADAMTS9, ETV5, FANCL, GRB14, KCTD15, LY86, MSRA, TFAP2B

Column: nutd201326a.nxml--In_near_nene
Genes (22): CADM2, FANCL, FTO, KCTD15, LRP1B, MAF, MC4R, MTCH2, MTIF3, NEGR1, NPC1, NRXN3, PRKD1, PRL, PTBP2, PTER, SEC16B, SH2B1, TFAP2B, TMEM18, TNNI3K, ZNF608
